Source: Rummagene, which extracts columns of genes from supplementary tables. Genes are given as human symbols even where the study used another organism, and not in the table's order.

Genes (14): ATF1 CFTR DUOX2 EDNRA GAPDH GSTM1 GSTM3 HMOX1 IFRD1 MUC5AC TBP TLR2 TLR5 YY1
Column: 13148_2016_300_MOESM5_ESM.docx-0-BS-NGS

Genes (12): ATF1 CFTR DUOX2 EDNRA GSTM1 GSTM3 HMOX1 IFRD1 MUC5AC TLR2 TLR5 YY1
Column: 13148_2016_300_MOESM5_ESM.docx-0-BS-NGS_1

Paper: PMC5310067
